Paper: PMC12072708
Source: Rummagene, which extracts columns of genes from supplementary tables. Genes are given as human symbols even where the study used another organism, and not in the table's order.

Column: ijms-26-04465.nxml-Table_2-Gene
Genes (6): DUOX2, DUOXA2, PAX8, TG, TPO, TSHR
